Paper: PMC3724582
Gene lists read by software from the paper's tables and supplementary files (Rummagene). Names were converted to human gene symbols, whatever the organism studied; row order is not kept.

Column: 1475-925X-12-73.nxml--Combinations
Caption: sets including two (C2) to ten (C10) features were constructed as shown in Table **7**  Combinations including two to ten features based on MRMR and RA criteriaC2C3C4C5C6C7C8C9C10
Genes (8): C4A, C7, C12orf57, C3, C5, C9, C6, C2
